Paper: PMC13660121
Gene lists read by software from the paper's tables and supplementary files (Rummagene). Names were converted to human gene symbols, whatever the organism studied; row order is not kept.

Column: v1.xml-Table_1-GeneName
Genes (9): HSPA1B, RNF40, ALDOA, HSPA9, ATP5F1A, FEN1, HNRNPA2B1, MDH2, DLD
